Source: Rummagene, which extracts columns of genes from supplementary tables. Genes are given as human symbols even where the study used another organism, and not in the table's order.

Genes (17): RPS29 RPS23 RPS15 RPS17 RPS13 RPS26 RPS19 RPS24 RPS25 RPS16 RPS28 RPS27 RPS5 RPS21 FAU RPS18 RPS20
Column: IENZ_A_2607820_SM6932.docx-0-S4

Paper: PMC12777803
